Paper: PMC13679369
Source: Rummagene, which extracts columns of genes from supplementary tables. Genes are given as human symbols even where the study used another organism, and not in the table's order.

Column: v1.xml-Table_1-Gene
Genes (6): MBP GAPDH CDH2 NGF MPZ BDNF
